Paper: PMC11014668
Gene lists read by software from the paper's tables and supplementary files (Rummagene). Names were converted to human gene symbols, whatever the organism studied; row order is not kept.

Column: jci-134-175703-s118.xlsx-Supplemental_Figure_6-Supplemental_Figure_6A
Genes (10): ADGRL1, CLK3, IMPA2, PCSK9, PFKFB3, PIK3R3, PTK2B, SMAD6, YTHDC2, YTHDF2
